Paper: PMC10082805
Gene lists read by software from the paper's tables and supplementary files (Rummagene). Names were converted to human gene symbols, whatever the organism studied; row order is not kept.

Column: 41467_2023_37647_MOESM4_ESM.xlsx-dNdS-SYMBOL; 41467_2023_37647_MOESM4_ESM.xlsx-dNdS-ENSEMBL
Genes (12): CDK12, KDM6A, ZMYM3, FOXA1, RB1, SPOP, ERF, CTNNB1, NRAS, KRTAP3-1, AR, TP53

Column: 41467_2023_37647_MOESM4_ESM.xlsx-Mutual_Excl_Genes-SYMBOL
Genes (12): RB1, CDK12, NRAS, PTEN, SPOP, TP53, HEPH, FOXA1, BRCA2, CSMD1, AR, CTNNB1

Column: 41467_2023_37647_MOESM4_ESM.xlsx-Results_-_DESeq2-SYMBOL
Genes (150): VEPH1, FAM153A, GLB1L3, DUSP5, SEC14L5, ATP8B4, IFI6, SLC30A3, HOXA7, GRID1, TNFRSF11A, TMEM268, FFAR4, PRSS27, RND3, MYO18A, FAM131B, CSGALNACT1, RGS9, EPHX2, COBLL1, NFU1, NDRG4, RTTN, DPYD, SLC16A7, MMP24, XKR4, RGS2, FHL3, ARHGAP10, TRAF5, ADTRP, AXDND1, RGS16, H1-0, SELE, C12orf60, PDZD11, DCC, PTPRR, B3GAT1, SFXN3, CCDC194, LRRC34, MAGT1, NEFL, NALF2, FAM89A, PIP5K1B, HSPA2, HTRA4, AURKC, CERK, SKIL, CCDC74A, ERICH6, SFTPA2, ZNF432, DUSP2, ICAM1, KCNQ4, LY6G5B, AP1S3, SLC26A4, SP6, GCLC, GSTP1, GALNT17, UTS2B, SI, CCDC169, LGI2, EPHX3, PRRG1, HERC6, TNFSF10, CYP20A1, HEPH, RAP1GAP, TMEM81, CAPS2, ACVR1C, ANKRD36C, UCHL1, RGS6, UPRT, GOLM1, ASTN2, RBM47, ZNF765, BDKRB2, SEC14L2, H2AJ, NCOA7, GRK7, GCSH, KCNMA1, EIF5AL1, CUX2, PLA2G2A, TMEM52, MSN, TNFSF15, DGKH, ZNF732, CFAP161, HTRA3, SIGLEC7, COL26A1, PDPN, OAS2, ADORA3, MIPEP, LGALS9, SLC23A3, SOAT1, CACNA2D3, BCL6, RBM20, PDE3A, ACLY, MAP2K6, RELL2, ENDOD1, PHLDB3, SYTL2, NKAIN1, COL4A6, IQGAP2, ACSL5, ISG15, SMIM47, CADPS, VARS2, CDH17, SLC38A11, GRIK4, S100A16, RHPN2, NR2F1, BRIP1, TIMP3, KICS2, SLC4A8, CRYM, SUPT4H1, CCL18, SLC7A5, HPSE

Column: 41467_2023_37647_MOESM4_ESM.xlsx-Results_-_DESeq2-ENSEMBL
Genes (150): MMP24, RGS16, TMEM81, HOXA7, ENDOD1, GRIK4, CYP20A1, IFI6, CCDC169, ZNF732, GLB1L3, OAS2, LGALS9, RBM20, LY6G5B, SLC16A7, LGI2, KCNQ4, HTRA3, ADORA3, CUX2, SI, MIPEP, NKAIN1, ADTRP, UTS2B, KICS2, SOAT1, RBM47, H2AJ, GCSH, TMEM52, TRAF5, SEC14L2, SLC38A11, BCL6, SLC23A3, HEPH, TNFSF10, RGS9, RELL2, SYTL2, UCHL1, GCLC, RGS6, CRYM, RHPN2, CFAP161, ACVR1C, VEPH1, ATP8B4, HERC6, PIP5K1B, RTTN, TNFSF15, DUSP5, ASTN2, BRIP1, RAP1GAP, H1-0, PDZD11, NALF2, DCC, CCL18, B3GAT1, SP6, HPSE, ARHGAP10, VARS2, SIGLEC7, CACNA2D3, AXDND1, FAM153A, FAM131B, FFAR4, DUSP2, SLC30A3, H4C16, GRK7, ERICH6, GOLM1, BDKRB2, ICAM1, TIMP3, TNFRSF11A, CERK, PRRG1, PDE3A, PDPN, GSTP1, CCDC74A, ZNF432, CSGALNACT1, SMIM47, EPHX2, S100A16, SKIL, PHLDB3, UPRT, COBLL1, SLC7A5, MAP2K6, XKR4, DPYD, LRRC34, ACSL5, SLC26A4, FAM89A, TMEM268, SUPT4H1, SELE, PRSS27, MSN, CADPS, ANKRD36C, ISG15, NEFL, EPHX3, ACLY, GRID1, CAPS2, ZNF765, PLA2G2A, NFU1, SFXN3, NCOA7, RGS2, GALNT17, KCNMA1, SFTPA2, CCDC194, FHL3, C12orf60, DGKH, HSPA2, SEC14L5, PTPRR, SLC4A8, EIF5AL1, IQGAP2, AURKC, RND3, AP1S3, COL4A6, MAGT1, COL26A1, CDH17, HTRA4, NDRG4, NR2F1
